Paper: PMC11744851
Gene lists read by software from the paper's tables and supplementary files (Rummagene). Names were converted to human gene symbols, whatever the organism studied; row order is not kept.

Column: 12906_2025_Article_4749.nxml-Table_2-Primer
Genes (6): BECN1, CASP3, CASP9, GAPDH, MAP1LC3A, NR4A2
